Paper: PMC5729463
Gene lists read by software from the paper's tables and supplementary files (Rummagene). Names were converted to human gene symbols, whatever the organism studied; row order is not kept.

Column: 12890_2017_524_MOESM2_ESM.xlsx-Sheet1-Gene_Symbol
Caption: to GSE43830 dataset result, RNA-seq revealed 570 differentially expressed genes, with 305 up-regulated and **2**  List of differentially expressed genes in GSE43830 (XLSX 56 kb)
Genes (484): A2M ABCC2 ACP2 ACTR1B ADAD1 ADAM32 ADCY6 ADGRG6 AGBL2 AKR1C2 ALKBH8 ALPK2 AMIGO2 AMPH ANGPT1 ANKRA2 ANKRD1 ANKRD12 ANLN ANO4 AOC2 AOC3 AP1AR AP2A1 AREG ARHGAP11A ARRB1 ARRDC3 ARSJ ASF1B ASIC1 ASPM ATM ATP11C AVIL AXDND1 BBOF1 BCKDK BIRC5 BLM BMP8A BUB1 C19orf18 C1QTNF2 C1orf162 C3orf62 CALM3 CAMK1G CCDC102B CCDC138 CCDC62 CCL2 CCL26 CCN4 CCNB1 CCNB1IP1 CCNE2 CD163L1 CD79A CDC20 CDC45 CDC6 CDCA2 CDCA3 CDCA7 CDCA8 CDH6 CDK1 CDK15 CDKL2 CDKN2AIP CENPE CENPI CFAP251 CFH CHKA CHORDC1 CHRNA5 CHST3 CIT CKAP2L CKMT2 CLDN11 CLDN4 CLEC2D CLN5 CLSPN CNTNAP1 COA7 COL3A1 COLEC12 CORO1B CPEB4 CREBRF CTH CXCL8 CYB5R4 DBNL DCLRE1C DCUN1D2 DDIAS DDIT3 DEDD2 DEPDC1B DGKI DIAPH3 DKK4 DLGAP5 DNHD1 DOCK9 DOK3 DPYSL3 DSEL DTL DYNLT5 DYRK3 E2F7 EHBP1 ELOB ELOVL2 EPHX3 ERAP1 ERCC6L ERN1 ESM1 ESS2 EVI2A FABP3 FAM111B FAM167A FAM180A FANCD2 FANCI FBXL4 FBXO32 FBXW10 FBXW10B FCER1G FCHO2 FERMT3 FGD6 FGF18 FIBIN FIRRM FLACC1 FNDC7 FOXD4L3 FOXP2 FSD1L FSIP1 GADD45A GALNT15 GARIN1B GCNA GDF9 GFPT2 GFRA1 GINS2 GLCE GLIPR2 GMDS GORAB GP5 GPC6 GPCPD1 GPNMB GPR155 GPR63 GRIK2 GSTO2 GTF3C3 H1-5 H2BC14 H3C1 H3C10 H3C11 H3C12 H3C2 H3C3 H3C7 H4C13 HDAC8 HEATR1 HELLS HEY1 HIVEP2 HJURP HLTF HMMR HMOX1 HNRNPAB HSD17B2 HSPBAP1 HTR2B HYOU1 IDH2 IER3 IFI30 IFIT2 IFRD1 IL13RA2 IL20RB IL24 IMPG2 INHBA INO80 IPO8 IQCN IQGAP3 ITGA4 ITGB8 JAM2 JMY KBTBD8 KCNMA1 KIF11 KIF14 KIF15 KIF20A KIF20B KIF2A KIF2C KIF4A KLHL13 KLHL21 KLHL24 KNL1 KPNA2 KRTAP1-5 KYNU LCTL LIF LIFR LIMS1 LIN7A LMNB1 LOXL1 LPCAT3 LRIF1 LRRC37A3 LRRCC1 LYRM4 MACROH2A2 MAN1A1 MAPK13 MAPK8 MB21D2 MCM10 MCM6 MCM9 MCTP1 MCUB MDC1 MELK MKI67 MMD MMP3 MSC MSS51 MTREX MYBL2 MYCT1 MYO1C MYSM1 NAALADL2 NADK NCAPG NCF2 NDC80 NEDD4L NEDD9 NEGR1 NEK10 NEK3 NFIA NLGN1 NNAT NPC1 NREP NRK NT5C3A NUAK1 NUP210L NUSAP1 OARD1 OIT3 OLFML1 OR2K2 OSGIN2 OVGP1 OXTR PAG1 PBK PCDH7 PCF11 PCLAF PDGFRL PELI1 PFKL PHEX PHF7 PIEZO2 PIGB PIGN PIK3R3 PKD2 PLCE1 PLD6 PNLDC1 POLE2 PPARGC1A PPP1R15A PPP1R27 PRC1 PRDM1 PRDM4 PRSS12 PRSS35 PTAFR PTBP2 PTGER2 PTGS2 PTX3 PXMP2 PYGM R3HCC1L RAB9A RASGRF2 RASGRP3 RBMS3 RCAN2 RDH10 RELN REM2 RFC3 RFTN2 RGS4 RHOJ RICTOR RIMOC1 RIPK2 RIPOR3 RNMT ROPN1L ROR1 RRAGD RRH RRM2 RRM2B RSAD2 RTKN2 SAMD9 SAT1 SCD SCFD2 SCUBE2 SELENBP1 SELPLG SEMA3D SEMA4A SERPINB10 SESN3 SETD4 SHC4 SIX1 SLC14A1 SLC16A14 SLC16A6 SLC19A2 SLC22A1 SLC22A13 SLC22A14 SLC22A15 SLC25A11 SLC25A19 SLC35E3 SLC36A4 SLC38A4 SLC3A2 SLC5A11 SLC5A3 SLC6A15 SLC7A14 SLC8A1 SLC9A9 SLFN11 SMAD7 SMOX SOX5 SP140 SPATA18 SPC24 SPC25 SPHK1 SPMIP10 SPP1 SPX STC1 STK38L STPG4 SULF1 SYT1 TAF9B TAS2R31 TAS2R5 TBC1D2 TCP11L2 TDRD7 TEAD2 TFPI2 TGFBRAP1 TGM2 THOC6 THSD4 THUMPD2 TIGD3 TM6SF1 TMED6 TMEFF2 TMEM116 TMEM156 TMEM168 TMEM209 TMEM260 TMEM38B TMEM87B TMT1A TNFRSF10C TNFSF4 TOP2A TOX TP53 TP53INP1 TRAPPC2L TRIB3 TRIOBP TRPA1 TRPC1 TRPV1 TTK TUBA1A TXNL4B TYW5 UBA7 UHRF1 ULBP1 UPP1 USP44 USP50 UTS2B VAT1L VCAM1 VCPKMT VDR VPS13A VSNL1 WDHD1 WDR76 WNT16 XKRX ZC3H8 ZDHHC21 ZFP82 ZMYM3 ZNF114 ZNF143 ZNF23 ZNF232 ZNF354A ZNF383 ZNF442 ZNF468 ZNF470 ZNF473 ZNF550 ZNF560 ZNF563 ZNF578 ZNF596 ZNF610 ZNF614 ZNF615 ZNF654 ZWINT
